Paper: PMC9723238
Gene lists read by software from the paper's tables and supplementary files (Rummagene). Names were converted to human gene symbols, whatever the organism studied; row order is not kept.

Column: DataSheet1.xlsx-Suppl_Table_3-Suppl_Table_3_PCR_primers_for_Sanger_sequencing_of_ribosomal_proteins
Caption: Click here for additional data file
Genes (11): RPL5 RPS3A RPL3L RPL11 RPL26L1 RPL10L RPS24 RPL14 RPL13A RPL10A RPL21

Column: DataSheet1.xlsx-Suppl_Table_7-Unnamed_1
Caption: Click here for additional data file
Genes (13): RPL11 RPS3A RPL10L RPL5 RPL3L RPL10A RPS24 RPL21 RPL17-C18orf32 RPL26L1 RPL14 RPL10 RPL13A

Column: DataSheet1.xlsx-Suppl_Table_8-Suppl_Table_8_Comparison_of_our_cohort_with_Pecan_databse_Occurrence_and_frequency_of_somatic_mutations_in_the_genes_reported_in
Caption: Click here for additional data file
Genes (62): TBL3 WDR3 CREBBP BOP1 MED12 PWP1 CTCF EFL1 RPL10 WDR36 IL7R KMT2A ZCCHC4 EEF1B2 NOTCH1 USP7 NOL6 NOP2 MYCN ORAI1 NOP14 UTP4 PHF6 KMT2D BCL11B EZH2 RUNX1 JAK1 JAK3 SETD2 LEF1 MDN1 SURF6 WDR75 FAT1 MPHOSPH10 FLT3 NOC4L BYSL NAT10 RRP12 DDX21 CCND3 DIMT1 PTEN RPL5 KMT2C LTV1 FBXW7 CNOT3 PELP1 KRAS LSG1 HEATR1 DNM2 WT1 EIF5B EMG1 USP9X NRAS EIF3A ASXL2
